Paper: PMC3309928
Source: Rummagene, which extracts columns of genes from supplementary tables. Genes are given as human symbols even where the study used another organism, and not in the table's order.

Column: 1477-7827-10-12.nxml--Gene_of_Interest
Caption: evaluated using a NanoDrop 2000 Spectrophotometer (Thermo Scientific). Samples (250 ng/reaction; A260/280 ratio ≥ **1**)  Primers used for end-point RT-PCRBMP2BMP4NOGBMPRIIACVR1BMPR1ABMPR1BACTBa
Genes (6): NOG, BMPR1A, ACVR1, BMP4, BMP2, BMPR1B
